Paper: PMC10272553
Gene lists read by software from the paper's tables and supplementary files (Rummagene). Names were converted to human gene symbols, whatever the organism studied; row order is not kept.

Column: DataSheet_1.xlsx-Polyamines_metabolism_genes-Polyamines_metabolism-associated_gene
Caption: the gene sets “REACTOME_METABOLISM_OF_ POLYAMINES” were discovered. The detail gene information is listed in **Supplementary Materials**  Click here for additional data file
Genes (59): AGMAT AMD1 AZIN1 AZIN2 NQO1 OAZ1 OAZ2 OAZ3 ODC1 PAOX PSMA1 PSMA2 PSMA3 PSMA4 PSMA5 PSMA6 PSMA7 PSMA8 PSMB1 PSMB10 PSMB11 PSMB2 PSMB3 PSMB4 PSMB5 PSMB6 PSMB7 PSMB8 PSMB9 PSMC1 PSMC2 PSMC3 PSMC4 PSMC5 PSMC6 PSMD1 PSMD10 PSMD11 PSMD12 PSMD13 PSMD14 PSMD2 PSMD3 PSMD4 PSMD5 PSMD6 PSMD7 PSMD8 PSMD9 PSME1 PSME2 PSME3 PSME4 PSMF1 SAT1 SEM1 SMOX SMS SRM

Column: DataSheet_1.xlsx-Subgroups_C1-C2-DEGs-Subgroups_C1-C2-DEGs
Caption: the gene sets “REACTOME_METABOLISM_OF_ POLYAMINES” were discovered. The detail gene information is listed in **Supplementary Materials**  Click here for additional data file
Genes (290): ABCA3 ABCC2 ADGRD1 ADGRF4 ADGRF5 ADH1B ADM AGR3 AK4 AKR1B10 ALOX15B ANLN APOBEC3B AQP1 AQP3 AQP4 AQP5 ARHGAP11A ASF1B ASPM ATAD2 ATOH8 ATP13A4 AUNIP AURKA AURKB B3GNT5 B3GNT8 BIRC5 BMAL2 BRCA1 BUB1 BUB1B C16orf89 C1orf116 C4BPA C7 CACNA2D2 CAPN8 CCNA2 CCNB1 CCNB2 CCNE1 CD109 CD207 CDC20 CDC25A CDC25C CDC45 CDC6 CDCA2 CDCA3 CDCA4 CDCA5 CDCA8 CDH3 CDK1 CDKN3 CDT1 CEACAM6 CENPA CENPE CENPF CENPI CENPK CENPU CENPW CEP55 CFAP221 CHEK1 CHIA CHIT1 CIP2A CKAP2L CKS1B CLDN18 CLDN2 CLGN CLIC6 CLSPN CRYM CSAG1 CTSE CTSV CXCL10 CXCL14 CXCL17 CYP4B1 DDIAS DEPDC1 DEPDC1B DIAPH3 DKK1 DLGAP5 DMBT1 DSCC1 DSP DTL E2F1 E2F7 E2F8 ECT2 EGLN3 ELAPOR1 ELN ERCC6L EREG ESPL1 EXO1 FAM111B FANCI FDCSP FEN1 FMO5 FOLR1 FOSL1 FOXM1 G6PD GAPDH GCLC GGH GGTLC1 GINS1 GINS2 GJB3 GKN2 GLB1L3 GNG4 GTSE1 HABP2 HJURP HLF HMGA1 HMGA2 HMMR HOPX IGF2BP1 IGF2BP2 IGF2BP3 IL20RB INMT IQGAP3 IRX2 KIF11 KIF14 KIF15 KIF18A KIF18B KIF20A KIF23 KIF2C KIF4A KIFC1 KLK6 KNL1 KPNA2 KRT6A KRT81 LMNB1 LMO3 LPL LYPD3 MAD2L1 MAGEA3 MCM10 MCM2 MCM4 MCM6 MCM7 MELK MELTF MFAP4 MKI67 MMP12 MS4A15 MSLN MTFR2 MUC21 MYBL2 NAPSA NCAPD2 NCAPG NCAPG2 NCAPH NDC80 NDNF NEIL3 NEK2 NKX2-1 NUF2 ORC1 ORC6 PARM1 PBK PCLAF PCP4L1 PEBP4 PFN2 PGC PIGR PIMREG PKIB PKMYT1 PKP2 PLA2G10 PLA2G1B PLK1 PLK4 PLOD2 PMAIP1 POPDC3 PPP1R1B PPP2R2C PRAME PRR11 PSAT1 PTTG1 RACGAP1 RAD51 RAD51AP1 RAD54L RFC4 RNASE1 RPL39L RRM2 SACK1D SCGB1A1 SCGB3A1 SCGB3A2 SCNN1B SCTR SELENBP1 SERPINB5 SERPIND1 SFTA2 SFTPA1 SFTPA2 SFTPB SFTPC SFTPD SGO1 SGO2 SHCBP1 SKA1 SKA3 SLC16A1 SLC1A7 SLC22A3 SLC22A31 SLC26A9 SLC2A1 SLC34A2 SPAG5 SPC24 SPC25 SPINK1 STC1 STC2 STIL STMN1 SUSD2 TACC3 TDRD10 TESMIN TIMELESS TK1 TMEM163 TMPRSS11E TMPRSS2 TNNT1 TOP2A TPX2 TRIP13 TROAP TTK TUBA1B TUBA1C TXNRD1 UBE2C UBE2S UBE2T UCHL1 UHRF1 VSIG2 WDHD1 WIF1 XRCC2 ZDHHC11B ZNF750 ZWINT
